Paper: PMC9024339
Gene lists read by software from the paper's tables and supplementary files (Rummagene). Names were converted to human gene symbols, whatever the organism studied; row order is not kept.

Column: Table2.xlsx-Supplementary_Table2_Prognostic-ANGPTL1
Caption: Click here for additional data file
Genes (45): ANGPTL3, BMP5, C4BPB, C6, CAMK2A, CLEC4M, CSF2, CXCL2, CXCR1, ELANE, FCN3, FGA, FGF8, FLT4, GCGR, GREM1, GREM2, HGF, IL11, IL36R, LRRK2, MAP1LC3C, MSR1, NLRP12, NR0B2, NRTN, OLFM4, PAEP, PMCH, PPBP, PTH1R, PTX3, SEMA3B, SERPIND1, SFTPA1, SFTPA2, SLIT2, STAB2, TP63, TRIM45, TRIM58, TRIM61, TUBB3, VIPR2, VTN
